Source: Rummagene, which extracts columns of genes from supplementary tables. Genes are given as human symbols even where the study used another organism, and not in the table's order.

Genes (22): ACTA1, BICD2, CHRNG, COL1A1, COL2A1, DOK7, ECEL1, FANCB, FGFR3, FLNB, GMPPB, L1CAM, LMBR1, MYH3, NIPBL, SCN2A, SCN8A, SF3B4, SOX9, TGFBR1, VARS2, ZC4H2
Column: v1.xml-Table_4-Gene

Paper: PMC13788566
